Paper: PMC8350068 (part 3 of 3)
Gene lists read by software from the paper's tables and supplementary files (Rummagene). Names were converted to human gene symbols, whatever the organism studied; row order is not kept.

Column: mmc3.xlsx-Table_S2-Unnamed_6
Caption: Supplemental Table S2
Genes (1832): VCP, FLG2, BLVRB, PSMG1, ALDH1B1, GOLGA7, COPG1, PIK3C2A, EIF6, FERMT1, FTH1, HNRNPAB, TNFAIP2, RCC2, SLC1A3, SERINC3, SH3BP4, RPL27, CASP14, HNRNPF, RPTOR, MRPS35, WARS1, CS, PURB, NAXE, PI4KA, ETFA, ITGB6, CAPNS1, B3GNT5, GDI1, PPP4R1, CALML5, ETFB, F3, FSCN1, CMTM6, GNG12, SQSTM1, PWP2, PA2G4, S100A9, NUCLEOLIN, CPM, HBS1L, PLAA, DNAH2, TRAP1, CORO1C, DCD, DDX21, PARP9, RHEB, PRDX1, ALDH9A1, SLC5A3, HNRNPDL, CDA, RPL36, RPL27A, MTHFD1, OXCT1, IGF2BP2, G3BP1, SEC31A, GOT1, TRIM28, PPP6C, TST, IDH3A, GBF1, RECK, HNRNPA3, RPL12, OAT, AARS1, PLPBP, LARS2, LTA4H, SORD, STX6, ACTB, SF3A3, SLC16A3, DNAJA1, RPS3, MAP1A, TTI2, CROCC, RABGAP1, PUM1, DYNC1LI1, CPNE2, TIMP3, SLC9A1, FLOT1, HUWE1, EDIL3, UBA1, ESRP1, NAMPT, TSLIG3A, HYOU1, SRI, UPF1, PML, TNPO3, TMEM106B, CDH13, ADAM10, LGALS3BP, BCAM, PNKP, SKP1, FMNL2, GNAI2, PANX1, NEDD4L, CTSA, LRRFIP1, TCP11L1, HLA-DRB1, IPO7, ANXA4, NAPA, GALNT2, ITCH, VPS36, DTX3L, GBP4, TSLIG3B, SLC39A14, C8orf82, PVR, ARHGDIA, LYZ, TMEM109, ADK, HDHD5, METTL1, EXOC5, HTATIP2, CHMP5, TJP1, SF3B6, RPS12, XPO7, RP2, STAU1, GPC1, DDB1, NOLC1, PGRMC1, UBA6, FN3KRP, DIMT1, SSRP1, VPS25, PPP2R2A, GRK2, DDX17, PRMT1, CDH3, ADD1, ACAP2, SUSD2, RAB34, SNRPD3, AGTRAP, CBX3, NT5C3A, HIBADH, RAP1A, TMED5, DIAPH1, CAV1, CARS2, EIF3L, C6orf163, COL4A2, NEK9, IARS1, SNX33, NIPSNAP2, RPL10, GPS1, PRMT5, NAP1L1, SDCBP2, DHTKD1, IGF2BP1, DHX16, VPS35, KRT8, ARHGEF39, PTK7, TUBB8, ST14, FEN1, CCDC6, OAS2, TXN, TUBGCP2, SERINC1, SH3GL1, DEK, CCT3, CCT6A, IPO5, GALNT3, EIF3G, CTSB, CLIC4, RPL3, IFI44, GNAI1, CTBP1, RPL31, IARS2, APRT, SLC4A7, ZYX, HCFC1, WASF2, IFI35, DHX36, PRPSAP1, MPZL1, TRIM21, ACOT7, ACO2, GSTZ1, ARF5, DENND2D, PPIA, UGP2, CPNE8, GRHPR, LEP, LMNB1, VANGL1, EGFR, WDR11, EIF4B, PRPF19, TUBA4A, RTCB, KPNB1, CHAF1B, MOGS, USP47, RPS3A, PGM1, DYNC1I2, PUS7, PPA1, CYC1, IFI16, ESYT1, IDH2, RPS15A, TKT, VPS28, USP48, RNF213, SCAMP1, RDH11, ATP6V1C1, SVIL, PFN2, AIFM1, EPB41L2, PYGL, TRMT61A, DPP9, WDTC1, FDXR, YWHAE, EIF3I, RPLP1, CTSV, GRWD1, XPO6, PRKAR2A, NPEPPS, HGH1, PPP4C, DDX1, HSP90AB1, TM9SF3, VTA1, MAP4, ATP6V1E1, DSG1, GNPNAT1, SLC44A1, TEC, SRC, EFR3A, VPS37B, EHD4, PUF60, SRPK1, DSG3, NCKAP1, STUB1, DSP, SLC38A2, SLC3A2, HSPA12A, HNRNPK, RAN, STX4, BCAR3, GOLPH3, UCHL3, PDIA4, GNA14, HIC2, HNRNPH2, CADM1, UCHL5, RRP9, IST1, CTPS2, HLA-B, YBX1, HSP90B1, TTYH3, RPS6KA3, SMUG1, TCERG1, SLC26A6, ATP5PO, ADH5, NCSTN, PEPD, VPS26A, GNA13, ARPC2, DNAAF10, ATP5F1B, NDUFV1, EIF4G2, NPTN, NPM3, THNSL2, HNRNPD, GPRC5A, MAP7D1, PPAT, SIAE, ETHE1, RALY, CPSF1, LMNB2, RPL9, AP3D1, ACTR3, STX8, LRRC40, RPL30, ELAVL1, CSK, CD109, TFG, PFDN5, NANS, CIT, EHD3, HSPA8, ATP2B1, XPO1, MCM7, TRMT6, CACNA2D1, EIF2B4, LUC7L3, CAPZA1, SRP72, CYB5R3, RAB7A, TUBB, CLTC, STK26, EIF4A3, SFN, HSPA4, JUP, HARS2, EIF2B3, PODXL, MED1, STAT3, CHMP1A, RPL29, ARFIP2, RPL32, GBA1, PSMC6, EPHB4, PGM3, SH3GLB1, ACBD3, AHNAK, EIF2S2, ACO1, CRYZ, AMPD3, VCL, LPP, PDCD6IP, FKBP15, TUBB4B, TSKU, SCRIB, UBQLN2, ARPC5, CAPZB, CCT7, ACADM, ATP6V0A1, DCAF7, CFAP47, CPNE1, BAIAP2, SPNS1, STOML2, PAPSS1, PLS3, PSMC3, CANX, SLC26A2, PPME1, ELP1, PTPMT1, NAP1L4, NCBP1, RIGI, CDC42, ALDH3B1, CD44, RPL6, PSD3, PARP4, DNAJC5, PTPN11, EFNB1, GSTP1, UBXN1, LAMTOR1, GTPBP1, UQCRC2, VASP, PANK1, HM13, KHSRP, PLSCR1, MFSD6, UBR4, APOA2, FKBP5, TPM1, CXADR, RCC1, DPYSL3, GFPT2, RPL11, FASTKD2, DCTN5, RPRD1B, PFKL, CLIC3, KARS1, SPTAN1, TRIP12, EXOC4, TCOF1, CDC37, PFKM, IFIH1, RPS19, NMT1, NOA1, EIF3B, INPP1, ARPC1B, RNPEP, GNB4, LRRC8A, ISG15, PGK1, RRAD, PSMD10, TRMT1, NDRG1, KRT13, HNRNPUL1, MARCKS, KRT16, NBN, IDH1, ALDH3A2, TSPAN1, MEAK7, PKP1, PSMA3, TWF1, TINAGL1, RRM1, THBD, ABCF3, TRIM22, ARHGEF1, PDS5B, EIF3A, UEVLD, HNRNPL, EIF4H, RPS5, GNL1, MROH2B, PYGB, ALPP, EVA1A, PSMD14, ILF2, PANK4, AP2M1, PPP2R5D, SUCLG2, PPP1CA, FAM91A1, DDR1, RAB8A, CLIC1, COMT, CSE1L, GCN1, NRBP1, KRT1, PTPN2, PTPRA, DRG2, MCM5, NDUFAF3, NFKB1, DMXL2, MAL2, S100A6, YARS1, COPZ1, GNAS, MTHFD1L, AIF1L, MATR3, MMS19, NOP56, PSMD1, M6PR, KRT6A, PAPSS2, USP10, PPP2R1A, RAB21, MT-CO2, TRDN, CTSH, EEF1B2, RTN3, PSMC4, PDLIM5, RPL19, PSMB3, SMCHD1, SLC1A5, WDR82, MAPK3, LCN2, FEM1B, VDAC1, MTREX, WTAP, MIF, SPATS2L, POLR2B, TOMM22, ZC3HAV1, PIP, RPA1, CASK, TIMM44, PDXK, SF3B1, NUDC, PGAM5, RAB18, ENO1, PATL1, NEU1, RFC2, RHOG, RTCA, SF3A1, CCAR2, TALDO1, PSMD7, API5, CNOT9, NAPRT, GPX4, POLD2, PUS1, RPL28, SUGT1, TOLLIP, NARS2, HADH, RAP1B, TNS3, MPST, LRRC1, NOL11, CASP8, PGAM1, PCBP2, DECR1, FLII, ZMPSTE24, ARRDC1, PTPN12, DBN1, ELP2, BAX, EPS15, PSME3, EIF3F, RPL7, ITGA3, GAPDH, CCNY, ELMO3, RAB8B, TGM2, KATNAL2, MTOR, RACK1, CPT2, PTGES2, STRAP, TSN, CD47, ITGB1, SEC16A, GALK1, PRSS8, COPS4, CAV2, UBA5, BMP1, PABPC4, IDH3B, PSMD13, RPL23, PLIN3, NUP43, CHMP4B, RPL18A, SSBP1, DLG1, SERPINB1, PLAU, DNAJB1, SYPL1, EXOC2, LLGL2, LARS1, UBA2, CTPS1, PABPC1, COASY, ENPP1, DNM3, NUDT2, BYSL, OXSR1, GCLM, ANXA6, USO1, RPL8, RPS9, AP1S1, PDHB, SEC24B, ADSS2, SLC35F2, CHD4, ITGA2, TPP1, KPNA2, GALE, UQCRC1, SNX1, GSTO1, VIM, BZW2, STAT2, CTSD, PAIP1, SEC13, SLC44A2, MRPS27, CTNND1, DYM, MED23, CD59, SRPRA, H1-0, GFPT1, CFL1, MDH1, CAVIN2, AGL, GNAQ, ACTL6A, SLC35B2, GLG1, RPL35A, MMP14, SNAP23, NFKB2, GAK, VAMP8, PAFAH1B1, DYNC1H1, PAK2, VPS11, PXN, YIF1A, BAG2, PTPRF, SLC1A4, LAP3, UBE3C, POLR3C, BABAM2, RECQL, ABCC4, PRPF31, IGSF8, NNMT, IFIT1, CDK5RAP3, AXL, SNX2, SLC25A11, PI4K2A, EMG1, RAB13, MCM3, RAB14, ANXA3, MCM4, SLC24A4, MYO1B, PPIB, LIMS1, PSMA2, DNAH8, ATP5F1C, TYMP, TRMT112, CLPP, NEDD4, GNAI3, SLC29A1, SNRPD2, AGRN, CCNYL1, GMPPA, SRSF3, SYNCRIP, SERPINE2, UMPS, SCARB2, PDP1, ALDH1A3, DAG1, ACP1, TMEM119, ASS1, BASP1, GSK3B, BANF1, MSH2, FASN, ATP1B1, ACLY, LAMA3, NXF1, COPB2, ACADVL, COG3, STAM2, PFKP, PTPRE, MACROH2A1, YIPF6, PTGES3, HSPA9, PACSIN3, ALOX15B, RAE1, STAT1, MAPK8, VPS29, C1R, SERBP1, PSMB10, NRP1, SEC23B, GOLGA2, OPA1, USP42, NDUFS3, ARL3, YWHAG, NACA, ANXA11, CAP1, CATSPER2, KRT5, RPP40, DNAJC13, GNAO1, RTKN, HMGCL, ARHGEF2, GDI2, CD81, NHERF1, MYO6, LDHA, SKIC3, TUFM, NUP205, SRP68, HERC4, MTA2, EPRS1, ANKRD34C, SAE1, EXOC7, RACGAP1, DARS2, LRBA, NOP58, PRKDC, WDR13, TARS2, TP53RK, PARP1, CLDN7, ALDOA, RAB31, KIF23, CLDND1, KRT17, HDAC2, SOD2, SMARCA5, STRN, NUMA1, ILK, IWS1, CNDP2, XPOT, ITGA5, ATP5F1A, SLC7A5, EIF4A2, MPRIP, HMGCS1, TUBAL3, AKR7A2, NSUN2, GNB1, TSNAXIP1, VPS45, MST1R, COG1, DKC1, TSPAN4, PRDX5, AP3B1, NDUFS2, LRRC47, DNM1L, NAGK, LDHB, KLHL17, UAP1, POLD1, LCMT1, BSG, ARCN1, BCKDHA, YWHAZ, PPL, PICALM, TXNL1, HS3ST1, DBNL, GNA12, ZC3H4, PROM2, EIF4G1, PLD3, TUBB4A, STEAP4, LAMP2, ABCG2, ETF1, AP1B1, FBXL18, B2M, PDS5A, RPL23A, TXNDC17, NT5C2, TTLL12, KIFBP, EIF2B2, ATL3, GLIPR2, COPS3, SIRT5, CAVIN1, DGKA, MAP4K4, USP5, PLP2, S100A14, MYO9A, ADRM1, RPS17, SCFD1, ARHGAP1, TFRC, MARS2, EIF2S1, DCUN1D5, ACSS2, HSPH1, EEF1G, CCDC22, ABRACL, RANGAP1, F2, MAT2A, TRRAP, CARM1, COG2, ATP6V0D1, LIMA1, MYBBP1A, ESD, VARS1, ECE1, EPHA2, CUL2, IPO4, MVP, GPX1, DDX5, PITRM1, CMAS, SCARB1, PRDX2, XPNPEP1, TXNIP, IBA57, MBLAC2, THADA, DYNLT1, SLC25A3, ATP1A1, ACTR2, DMAC2L, ABI1, NUCB1, TRMT5, TMOD3, BUB3, HSDL2, NOP9, RPL5, TRIM23, APEH, VTI1B, KRT78, CKB, SSH3, HIBCH, FABP5, SND1, UNC45A, TM9SF4, KRT18, PRKACB, PTPN1, GSTK1, G3BP2, MVB12A, LRPPRC, PSMD8, RRAS, ASCC3, PRORP, EXOSC4, NADK2, WDR4, RAB5B, TRADD, AHCY, COL17A1, CCDC80, UBAP2L, MFGE8, AP2A2, ACTG1, MAVS, RSL1D1, FAP, BCCIP, ARPC3, SNRNP200, CDK5, NIBAN2, ABCE1, SPTBN1, APOL2, DNAJA2, AHSA1, MAT2B, PDPR, RPN2, IMMT, EEF1D, SF3B3, IDE, GOLGB1, SLC43A3, UFL1, DUSP23, HELZ2, MCM2, INTS15, MELTF, SLC2A1, KIF11, U2AF2, PPP1R7, RUVBL1, RPSA, RTN4, CST4, HNRNPA2B1, NUDT21, ATXN10, SNX6, RAP2C, ACSL3, COPB1, MYH14, RAB5C, SCAMP3, TBC1D2, EIF5, PPCS, MCAT, NAA30, HSD17B4, SNRPA1, SNX9, HINT2, SMU1, CD82, MYADM, FAM120A, RARS1, SLC6A6, TIMM50, ATP6V1A, TBCE, HNRNPR, SPINT2, THBS1, MACROD1, IFIT2, DDX60, FAM234A, OGFR, TNS4, OCLN, ABCF1, MAP2K2, CYFIP2, EIF5B, AKR1A1, PTGR3, CD46, PSMC5, DHX32, TRIM25, HSPB1, PLCD1, CAPG, KRT79, NOL6, AK4, ATP2B4, SERPINE1, IFIT3, FH, MGAT4B, ADSL, FN1, THOC6, PCYT2, RPL24, MUC1, ACOT9, BTN2A1, CMPK1, SACK1H, CORO1B, SEH1L, SUMO1, KRT9, YWHAQ, KTN1, LRRC59, PPP1CC, CAD, ITGA1, ACTBL2, ANKFY1, GOT2, ADAR, ALDOC, KIDINS220, MYO1D, PHGDH, PSMD11, FXR1, SYNE1, NIT1, DHX9, GAPVD1, CALML3, HAT1, GNG5, PMPCA, IMP3, EIF4E, ASNS, PPP2R5C, NF1, STXBP3, OAS3, ACAA1, PFN1, KYAT3, VAT1, LGALS3, RRBP1, EIF2A, ICAM1, CTSZ, SERPINB5, IFIT5, SAR1A, EFTUD2, CHN1, EIF4A1, RFC4, TXNRD1, YWHAB, QTRT1, H4C1, STOM, ISOC2, NDUFS1, PDIA6, PRPF8, EHD1, MRE11, HNRNPH3, IQGAP1, ARPC5L, RPS2, VPS37C, NCAPD2, SDCBP, PAFAH1B2, C4A, MAGED2, CDCP1, C4orf17, CLUH, PSMA5, TLR2, RPL18, PPP1R13L, PPP1CB, SNRPE, STK38, FDPS, PDLIM7, SERTAD2, CD58, CHMP3, MAPRE1, PSMD6, ACTN1, NDUFS8, HP1BP3, PPWD1, APOE, HEG1, TBCB, NCAPG, DNASE1L1, STIP1, PSMD3, HNRNPM, LAD1, MCTS1, CTNNA2, CLMP, ATP6V0C, FARSA, SECTM1, RPS23, CAPN1, GFM1, ALDH18A1, SEC24C, UTRN, PDCD6, CUL3, USP7, GPI, PIGR, SFPQ, ALB, UBTF, LRRC57, DDX27, PCDH1, TGFBI, KRT19, SRPX, EIF3D, HSD17B12, HNRNPC, ME2, RAD50, CCT8, PSMA4, RPL22, PRKAR1A, DCXR, PSMC1, COMMD9, LYN, PARP14, TRAPPC3, OSBP, RAB12, SERPINB12, USP39, SDHA, PSMB1, TBCD, ELAC2, HADHB, TUBGCP3, PSME2, DNAJB11, SAMD9, CUL1, PSCA, KRT2, SCPEP1, THOC2, PKP3, TACSTD2, RPS6, INF2, SRSF2, SMARCD2, THRAP3, RPL14, USP8, RBM4, DHX15, CLDN12, SERPINB6, HLA-F, ACAT1, ANXA1, HCAR2, ZMYND8, STAM, ATP1B3, AKAP9, TPBG, HEBP2, LSR, TPT1, PARP12, ABCC1, CBR1, SMC4, VCPIP1, ANXA7, SMC3, KLC1, FLNB, PLOD2, RARS2, LAMB2, CLIP1, EPS8, LAMB3, MEMO1, WDR1, PRPF4, ADAM9, CANT1, TJP2, COPA, TAGLN2, CD14, HTT, SEMA3B, LYPLA1, PLXNA1, HTRA1, CD63, TARS1, ANGPTL4, GSN, XPO5, SEC23A, YES1, MX1, RPL13, FLOT2, HDLBP, LIPG, SBF1, ANO6, RPS24, CD151, PCNA, GGCT, P4HA2, RPS20, SNX4, SSR4, SLC30A1, GFUS, SDC4, GLO1, CKAP5, LMO7, HLA-A, RPS11, C5orf15, ARF4, DPYSL2, ATIC, TBC1D4, CCT4, PREP, NXN, S100A11, HTATSF1, NAA50, DRG1, GNB1L, HSPA4L, ILF3, CD2AP, SDHB, RAC1, PLK1, ARL1, DUS3L, PCYOX1, S100A16, FBLN2, UXS1, RPS14, KRT10, RPL10A, TUBA1B, COPG2, DCTN2, FARS2, SERPINH1, PTGFRN, ZPR1, TNFSF10, MDH2, TUBB6, APMAP, GNA11, RPN1, OLFM4, CPNE3, ZW10, RELA, HSPG2, COL1A1, LONP1, CTBP2, BBS9, TSPAN14, RPS8, MCM6, BROX, S100A2, PGD, GIPC1, PRSS23, PCID2, GEMIN5, EXOC6B, RPS4X, RNH1, NPC1, NMD3, PTRH2, RDX, HADHA, AP2B1, RNMT, DYNLL1, DDX6, NOP2, AP3S1, RRAS2, G6PD, TSG101, EEA1, CCDC50, EZR, RPL7A, RAB1A, ITGA6, PEF1, CTSF, ITGAV, MYO1C, H1-5, MVD, LGALS1, KCTD12, BLVRA, P4HB, MUC5B, NONO, NTMT1, TRIM16, XRCC6, SLC16A1, PARVA, GMDS, CHMP6, MCCC1, DPH5, DERL1, KRT77, DMD, RNPS1, SQOR, QDPR, HRNR, CNOT1, PSMD12, FKBP4, ALDH2, TMEM43, GALNT1, TM9SF2, PLXNB2, PKM, VTCN1, PAAF1, SRPRB, TOP2A, TMSB4X, RPS13, GOLIM4, NELFB, IFNGR1, EPB41L1, SURF4, EWSR1, MSN, NDRG3, USP14, MAPK1IP1L, EIF2AK2, PFDN2, XRCC5, HLA-C, PMM2, PCBP1, SARS2, ZNF487, DDX47, HSPD1, RIN1, MSH6, NPR2, UTP4, FAS, CSNK1A1, PAICS, PDIA3, OGDH, PHB2, TOMM34, TGOLN2, SEC22B, CLU, USP9X, ADAMTSL4, AIMP2, FTL, CKAP4, NQO1, PCK2, SUPT5H, OTUB1, PDK1, PRDX6, S100A10, GYS1, LYPLA2, LANCL2, NUP93, ABCA13, VPS26C, IGSF3, RPL21, AP1G1, DARS1, MGAT1, S100A8, CCT5, DNAJC2, RTRAF, FAM3C, RPLP2, PARP10, TPD52, SAMHD1, STX7, FASTKD4, LAMC1, THUMPD1, CPSF2, POLR2A, VNN1, CC2D1A, NME1, PSMA6, GNB2, PSME1, CSRP1, ALDH7A1, OGT, PCMT1, CLTA, KIFC1, RAB27B, LAMC2, TEP1, CHP1, UXT, RCL1, RAB35, SPR, MTPN, DCPS, TARDBP, H1-2, PRDX3, NAA15, FARSB, HMGA1, EIF3K, TOMM70, PAFAH1B3, TRIP13, PMPCB, GNE, DIP2B, ALCAM, HSP90AA1, SMS, NIT2, EIF3H, EIF3M, DIS3, SUB1, RIC8A, XDH, CTTN, ARL8B, MYH10, SYNE2, MYL6, GMPS, LANCL1, KYNU, DSG2, THOP1, SRSF1, NPM1, KRT14, CNP, NSFL1C, H3C15, RAI14, DYNC1LI2, UGDH, INTS7, TMEM165, GALK2, ANLN, INPP4B, SLC16A2, QSOX1, MARCKSL1, PACSIN2, NARS1, PDLIM1, RANBP2, ACTN4, HSD17B10, RPS7, YKT6, MET, CDH1, KCNN4, RPL4, TMED10, AASDHPPT, LMNA, GSDME, RAB10, GAA, ACAD9, PRXL2A, NT5E, COPS2, IPO9, SKIC8, B4GALT1, TOM1, STXBP2, YWHAH, TLN1, GJB3, DNAJC7, PRNP, DNM2, PSMD2, ORC4, SMC2, VAMP7, SMC1A, COPE, APP, KRT4, CORO2A, RPS18, GRB2, SNRPD1, RAP1GDS1, FGFBP1, AP2A1, TMED4, BAG5, OAS1, MYH9, KIF5B, PLEC, ANXA5, RAD23B, PPP2R5E, GLB1, POLR2H, PTBP1, UTP15, F11R, GLRX3, LNPEP, PTGR1, IMPDH2, VAMP3, SETD3, EEF2, CALR, RO60, PSMC2, HNRNPU, AZGP1, LIN7C, LASP1, RUVBL2, HYCC1, SNTB2, EPS8L2, TPI1, EHD2, PSMD5, HMGA2, PEBP1, ARF6, SBSN, SUPT16H, OLA1, GET4, NOTCH2, SRM, TCP1, LAMP1, PSMB4, TUBB3, DNAAF5, NDUFA5, PLOD1, CUL5, GALNT7, DDX46, ITGB8, ITGB4, LAMB1, IGF2BP3, CYRIB, EIF3E, CYFIP1, TFB2M, VRK1, LAMA5, SHMT1, SHMT2, SRP14, MYOF, POLR2E, RBBP4, C1QBP, RANBP1, ATP6V1H, SCAMP2, SRP54, TRIM46, CAPN2, ACP2, PSMA1, HNRNPH1, ALPG, SYNGR2, SCRN1, FLG, PHTF1, MYCBP2, NSF, STX12, CNOT12, ZDHHC5, TPR, SUCLA2, HEATR1, HDGFL2, CD9, CAND1, FLNA, KHDRBS1, VPS4B, ATP6AP2, HGS, UPP1, GART, PRPF40A, HSPA5, NDFIP2, NCAM1, RAB23, AP5Z1, PARK7, EPCAM, CST1, ACSL4, GANAB, AIMP1, MCAM, TMBIM1, C3, RPS25, ERBIN, CTNNB1, PALS1, CTNNA1, CLDN1, POP1, GMPPB, CCT2, NPLOC4, CSTA, TNIP1, ANXA8, MAPK1

Column: mmc21.xlsx-Table_S20-Table_S20_Detailed_information_about_proteins_that_interact_with_metabolites_miRNAs_or_lipids_according_to_a_multi-omics_integrative_approach
Caption: Supplemental Table S20
Genes (9): CAD, GOT1, GAPDH, MTHFD1, CANT1, ALDH7A1, ADSS2, TARS2, PYGB
